Paper: PMC13811569
Gene lists read by software from the paper's tables and supplementary files (Rummagene). Names were converted to human gene symbols, whatever the organism studied; row order is not kept.

Column: mmc4.xlsx-TCGA_RNA_DE_summary-gene_name
Genes (1021): A4GALT, AAK1, ABCC1, ABCF2, ABI3, ABR, ACAP1, ACKR1, ACTR2, ACTR3, ADAM9, ADAMTS5, ADCYAP1R1, ADGRB2, ADGRG5, ADNP2, ADPRS, AGO2, AGR2, AHNAK2, AIMP2, ALDOA, ALOX5, AMPD3, ANGPT2, ANGPTL6, ANKRD10, ANKRD52, ANKS3, ANLN, ANO9, AP4M1, APLP1, APOA4, APOBEC3C, AREG, ARFGEF1, ARFGEF3, ARGLU1, ARHGAP11A, ARHGAP15, ARHGAP25, ARHGAP30, ARHGAP39, ARHGAP45, ARHGAP9, ARHGEF39, ARMC9, ARNT2, ARPC4, ASAP1, ASB1, ASB2, ASF1B, ASPM, ATAD2, ATIC, ATP10B, ATP13A2, ATP1A4, ATP1B3, ATP2A3, ATP6V0B, ATP6V1F, AUNIP, AURKA, AURKB, B3GNT4, B4GALT2, B9D2, BACE2, BAK1, BANK1, BCAP31, BCAT1, BCL11B, BCL2L2-PABPN1, BICD1, BIRC5, BLK, BOP1, BRCA1, BSG, BTBD10, BTK, BTLA, BUB1, BUB1B, BZW2, C10orf90, C16orf54, C17orf67, C1QTNF6, C1orf141, C2CD4C, C3orf52, C5orf34, CA9, CACNB3, CADM3, CALCA, CAMK2N2, CAPNS1, CAPRIN1, CARD11, CBX3, CCAR1, CCDC112, CCDC127, CCDC137, CCDC180, CCDC86, CCDC93, CCL19, CCL5, CCM2, CCNA2, CCNB1, CCNB2, CCNE1, CCNF, CCR5, CCR7, CCT2, CCT3, CCT6A, CCT7, CCT8, CD19, CD2, CD22, CD247, CD248, CD27, CD28, CD37, CD3D, CD3E, CD3G, CD40LG, CD47, CD48, CD5, CD52, CD6, CD63, CD79A, CD79B, CD8A, CDC20, CDC25A, CDC25C, CDC42SE1, CDC42SE2, CDC45, CDC6, CDC7, CDCA2, CDCA3, CDCA4, CDCA5, CDCA8, CDH17, CDH24, CDK1, CDKN3, CDR2L, CDT1, CENPA, CENPE, CENPF, CENPH, CENPI, CENPK, CENPM, CENPN, CENPU, CENPW, CEP135, CEP170, CEP55, CEP85L, CEP89, CFAP96, CFAP97D2, CFL1, CHAF1B, CHCT1, CHD3, CHEK1, CHEK2, CHMP3, CHMP4B, CHRNA6, CHST11, CIP2A, CKAP2L, CLEC10A, CLEC17A, CLECL1, CLIC1, CLIP2, CLSPN, CLTA, CNR2, COL4A5, COL8A2, COL9A2, COPZ1, COQ2, CORO1A, COXFA4L2, CPSF6, CR2, CREB3, CREB3L1, CRLF2, CSPG4, CSPP1, CSTF3, CTBP2, CTLA4, CTSS, CXCL1, CXCL13, CXCL8, CXCR3, CXCR5, CXXC1, CYB561A3, CYB561D1, CYP2R1, CYTH2, DAGLA, DBF4, DCAF13, DCLK3, DCTN2, DCTN6, DDA1, DDIAS, DDIT4, DDR1, DDX46, DDX56, DEF6, DENND1A, DEPDC1, DEPDC1B, DGKA, DGKE, DHX15, DHX34, DHX37, DIAPH3, DLEU7, DLGAP5, DNA2, DNAAF3, DNAAF5, DNAH7, DNAJA4, DNAJC10, DNAJC5, DNTTIP2, DOCK10, DOK3, DONSON, DPM2, DPP10, DRAP1, DRC11, DRC7, DSCC1, DSN1, DSTYK, DTHD1, DTL, DTYMK, DUOX2, DUSP4, DYNLL1, DYRK2, DYRK3, DZIP1, E2F1, E2F2, E2F3, EBI3, EDIL3, EEF1AKMT4, EEF1E1, EIF2B5, EIF2S1, EIF3B, EIF3D, EIF3H, EIF3I, EIF4EBP1, EIF5A, ELF4, ELOVL1, EME1, ENO1, ENTPD1, EP400, EPHB3, EPS8L3, ERCC6L, ERO1A, ESCO2, ESPL1, ETV3, EVI2B, EXO1, EXOC3L4, F12, FA2H, FAM111B, FAM167A, FAM171B, FAM50A, FAM78A, FAM81A, FAM86B1, FASTKD1, FASTKD4, FBXO41, FBXO5, FCAMR, FCER2, FCMR, FCRL1, FCRL3, FCRL4, FCRLA, FDCSP, FEN1, FERMT3, FFAR4, FGD3, FHDC1, FIBCD1, FKBP1A, FKBP4, FLT3, FLYWCH2, FMN1, FMOD, FNBP4, FOSL1, FOSL2, FOXE1, FOXK1, FOXM1, FOXP3, FTSJ1, FUNDC2, FUT7, G0S2, G6PC3, G6PD, GAD1, GALNT7, GAPDH, GAPT, GAR1, GAREM2, GARS1, GATA3, GBP4, GGN, GIMAP1, GINS1, GINS2, GINS4, GIPR, GIT1, GIT2, GLA, GLS, GMFG, GNG4, GOLM1, GPD1L, GPI, GPR18, GPR19, GPR25, GPR31, GPR4, GPR85, GPRIN1, GPRIN3, GTF3C6, GTSE1, GTSF1L, GUCY2C, GULP1, GYS1, GZMK, H2AX, H2AZ1, HASPIN, HBEGF, HDAC1, HECTD3, HELLS, HERC5, HES4, HILPDA, HJURP, HK2, HLA-F, HM13, HMGA1, HMGB2, HMMR, HNRNPH1, HOXD9, HPDL, HPGDS, HPRT1, HPSE, HROB, HSH2D, HSPD1, HTR3A, HVCN1, ICOS, IGF2BP3, IGFBP3, IGSF22, IKZF1, IKZF3, IL10RA, IL12RB1, IL16, IL21R, IL2RB, IL2RG, IMPG2, INCENP, INKA2, INPP4A, INTS8, IPMK, IRF4, IRF8, ITGA2B, ITGA3, ITGA4, ITGAL, ITGAV, ITK, ITPA, ITPR3, IVNS1ABP, JAML, JPT1, KCNIP3, KCNQ3, KCNV1, KCNV2, KCTD10, KCTD5, KDELR1, KDM1A, KIAA0753, KIAA0930, KIF11, KIF14, KIF15, KIF18B, KIF20A, KIF23, KIF2A, KIF2C, KIF4A, KIFC1, KLHDC7B, KLHL29, KLHL6, KPNA2, KRT8, KTI12, LAMC2, LAMTOR5, LCK, LDHA, LDLRAD3, LETM1, LGALS2, LHFPL2, LIF, LILRA4, LIMK1, LMNB1, LMNB2, LOXL2, LPCAT1, LPXN, LRP8, LRRC18, LRRIQ1, LTA, LTB, LTF, LY9, LYAR, LYPLA2, MACROH2A1, MAD1L1, MAD2L1, MAF1, MAL, MANBA, MANBAL, MAP1LC3B2, MAP3K1, MAP3K6, MAP4K1, MAPK1IP1L, MARCKSL1, MARS1, MAST1, MBOAT4, MBOAT7, MCM10, MCM4, MCM6, MCM7, MCOLN2, MCU, MDK, MDM4, MELK, MELTF, MEOX1, MEST, MGAM2, MGAT5B, MICAL1, MICALL2, MIS18A, MKI67, MLEC, MMP1, MORN5, MPZL1, MRPL17, MRPS12, MRTO4, MS4A1, MSC, MSRB3, MTCL2, MTFR2, MTHFD1, MTHFD2, MTHFD2L, MUC13, MUC3A, MXRA8, MYBL2, MYL4, MYLIP, NAA15, NAA25, NAA40, NAP1L1, NBEAL2, NBL1, NCAPG, NCAPG2, NCAPH, NCDN, NCF1, NCF2, NCR3, NCR3LG1, NDC80, NEBL, NEIL3, NEK2, NELL2, NFE2L3, NHSL3, NIBAN3, NLRC3, NOP56, NOTCH1, NOVA1, NOX4, NPM1, NRARP, NRGN, NSD1, NSMAF, NSUN5, NT5C, NT5C3A, NUCB2, NUDC, NUDCD1, NUDT1, NUF2, NUTF2, NXPH4, ODAD1, OLA1, OLFML2B, OPA3, OR1N1, OR2I1, ORC1, ORC6, P2RX5, P2RY1, P2RY10, P2RY8, PA2G4, PABPC4, PAEP, PAICS, PAK1, PAK3, PAQR4, PAX5, PCLAF, PCNT, PCNX2, PDCD1, PDE1C, PDE4A, PDE7A, PDXK, PELI1, PES1, PFKFB4, PFKP, PFN2, PGAM1, PGK1, PGM2L1, PGP, PHETA2, PHF19, PHF6, PHLDA2, PI3, PIF1, PIGU, PIK3CD, PIMREG, PIP5K1C, PKM, PKMYT1, PLA2G2D, PLCD3, PLD2, PLD4, PLEKHB2, PLEKHG2, PLK1, PLK4, PLOD2, PLP2, PLXDC1, PLXNA1, PLXNA3, PNCK, POC1A, POLA2, POLD1, POLD2, POLD3, POLE2, POLQ, POLR1F, POLR2H, POLR3G, POMT2, POP1, POSTN, POU2AF1, PPA2, PPAT, PPIA, PPIH, PPM1G, PPP1R14B, PPP1R16B, PPP1R18, PPP2R1A, PRCD, PRDM4, PRKCB, PRKDC, PRMT1, PRMT3, PRR11, PRR7, PRRC1, PSMA5, PSMB2, PSMC3IP, PSMD14, PSMG1, PSPH, PSRC1, PSTPIP1, PTDSS2, PTGDS, PTHLH, PTPN7, PTPRE, PTTG1, PVRIG, PYHIN1, RAB11FIP5, RAB3B, RAC1, RACGAP1, RAD51, RAD51AP1, RAD54L, RALY, RAN, RANBP1, RARS1, RASA3, RASAL3, RASD1, RASGRP2, RBM12, RBM26, RBM45, RBMS2, RCC1, RDM1, RECQL4, RELB, RELT, RFC2, RFC4, RHOC, RIPK2, RIT1, RMI2, RMP24, RNF10, RNF144A, RNF145, RNF186, RNF24, RPAP3, RPL39L, RPS6KA2, RRM2, RRP12, RRS1, RTP4, RUMY1, RUMY2, RUMY3, RUMY4, RUNX3, RUVBL1, RUVBL2, S100A11, S1PR2, SACK1D, SAPCD2, SASH3, SBK2, SBK3, SCIMP, SCML4, SEC61G, SEL1L3, SELL, SEPTIN1, SERPINB1, SERPINB9, SF3A3, SFRP2, SFXN1, SGO1, SGO2, SGTB, SH2D1A, SH2D5, SHCBP1, SHISAL2A, SINHCAF, SIRPG, SIRT6, SIT1, SKA1, SKA3, SLAMF1, SLAMF6, SLC11A1, SLC12A3, SLC12A8, SLC16A3, SLC1A5, SLC25A22, SLC25A51, SLC25A6, SLC2A1, SLC30A5, SLC35E4, SLC37A1, SLC37A2, SLC38A1, SLC41A1, SLC4A7, SLC52A2, SLC61A1, SLC6A15, SLC6A3, SLC6A6, SLC6A8, SLC75A1, SLC7A1, SLC7A8, SLC9D1, SMARCD3, SMCHD1, SMG9, SMIM45, SMIM5, SMNDC1, SMOX, SMYD5, SNAI1, SNRPA, SNRPD1, SNRPD2, SNU13, SNX20, SOCS5, SOWAHD, SOX11, SOX8, SOX9, SP140, SPAG5, SPATA12, SPC24, SPC25, SPDL1, SPHK1, SPIB, SPIRE1, SPN, SPP1, SPRED3, SPRING1, SRM, SRPK3, SRPRB, SSTR3, ST6GALNAC4, STAP1, STAT5A, STC2, STIP1, STK32B, STK32C, SVBP, SYK, SYNGR4, TACC3, TANC2, TARBP2, TARDBP, TBC1D10C, TBC1D31, TCERG1, TCF7, TCIRG1, TCL1A, TCOF1, TDG, TEDC2, TESPA1, TEX15, TFF1, TFF2, TFPI2, TICRR, TIFAB, TIGIT, TIPRL, TK1, TLCD3A, TLN1, TLR10, TMA16, TMC5, TMC8, TMCO4, TMEM145, TMEM147, TMEM163, TMEM165, TMEM229B, TMEM234, TMEM39B, TMEM65, TMEM87B, TMTC2, TNFAIP2, TNFAIP8, TNFRSF13B, TNFRSF13C, TNFRSF18, TNFRSF8, TNFRSF9, TNIP2, TNNI2, TNNT1, TOGARAM2, TOMM40, TONSL, TOP2A, TPBG, TPD52L2, TPM3, TPM4, TPPP3, TPRN, TPX2, TRAF1, TRAF3, TRAF3IP3, TRAF5, TRAFD1, TRAIP, TREML1, TRIM28, TRIM46, TRIP13, TRMT1, TRMT9B, TRMU, TRNAU1AP, TRNP1, TROAP, TSEN34, TSLIG1, TSPAN13, TTC24, TTK, TXNL4A, TYMS, UAP1L1, UBASH3A, UBE2C, UBE2D1, UBE2M, UBE2S, UBE2T, UBLCP1, UBR5, UCK2, UEVLD, UHRF1, UNC13B, UNC5B, UPP1, URM1, USH1C, UTP11, UTP14A, VASP, VDAC1, VDAC2, VPREB3, VPS37C, VRK1, VSIG1, WAS, WDHD1, WDR13, WDR3, WDR4, WIPF1, WNT10A, WSB2, XCR1, XRCC2, YARS1, YARS2, YBX1, YBX2, YDJC, YIPF7, YKT6, YWHAE, YWHAG, YWHAZ, ZAP70, ZBED2, ZBP1, ZBTB32, ZC3H12D, ZCCHC17, ZDHHC13, ZG16B, ZNF101, ZNF195, ZNF267, ZNF449, ZNF532, ZNF581, ZNF831, ZWINT
